Paper: PMC7869004
Source: Rummagene, which extracts columns of genes from supplementary tables. Genes are given as human symbols even where the study used another organism, and not in the table's order.

Column: mmc3.xlsx-Data_S2-Data_S2_Metabolic_genes_in_gastric_cancer_GC_related_to_Figure_2_List_of_genes_of_human_and_mouse_gastric_cancer_GC_in_the_same_order_as_Figure_2A-C
Caption: displayed a positive correlation between human and mouse GC (Figures 2A, 2B, and 2D; **Data S2**)  Data S2. Metabolic genes in gastric cancer, related to figures 2 and 3
Genes (140): EPM2AIP1, CEMIP, GLS, GNA15, DYSF, CSF1, DLD, COX17, EXT2, NDUFA9, HADHB, SULF1, NDUFB3, COX15, DGKZ, CHST3, OGDH, AVPR1A, ATG5, DLST, SLC19A1, NDUFS3, ASNS, HADH, NDUFS8, ATP5PO, GUSB, GLUD1, VPS9D1, INPP5D, FH, EHHADH, P2RY6, FOXL1, SLC12A6, PIGP, ACSL3, NDUFS2, SLC38A7, SLC17A1, SLC1A4, EGF, NDST2, RENBP, CTSB, COX6B1, SOD3, NDUFA5, ECI1, NDUFB8, GRK3, CEPT1, GPT, GALNS, SLC2A1, SUCLA2, SLC25A13, BMP7, NDUFA8, NDUFV2, UAP1, PRKAA2, ATP5MG, ATP5F1C, SULF2, SLC27A5, SLC2A8, ATP5PF, UQCRC2, GPT2, SLC1A5, PDGFRB, SLC18B1, GPAA1, NDUFA2, TRPV2, NDUFA12, INPPL1, CD44, GRK2, MYOF, SLC12A8, SLC12A7, COX7B, SERP1, ATP5F1A, SCP2, COXFA4, HYAL2, SLC10A6, ACADM, DMAC2L, PTK2, PLSCR1, MDH2, PML, COX4I2, ATP5PB, ALDH1A1, PTEN, DHTKD1, SOCS3, GLUL, NDUFA3, NDUFS4, ESRRB, ABHD3, PIK3C2A, SLC17A5, AGT, NDUFS7, NDUFA10, NDUFA1, CYB5A, CYCS, MTMR2, IDH3B, SDHB, SLC11A2, SLC16A13, COX6B2, SLC25A20, NR4A2, PIK3CD, ATP5MC3, MDH1, GPAM, SDHAF4, LTB4R, KIT, SOCS4, AGL, COX7A2, SLC11A1, CHIA, CHPT1, SLC1A3, PCYT2, SLC25A22, CERS5
